Paper: PMC12397229
Gene lists read by software from the paper's tables and supplementary files (Rummagene). Names were converted to human gene symbols, whatever the organism studied; row order is not kept.

Column: 41467_2025_61337_MOESM4_ESM.txt--tf; 41467_2025_61337_MOESM7_ESM.xlsx-Fig4a-tf
Genes (54): CTCFL E2F1 EGR1 EGR2 KLF1 KLF12 KLF15 KLF16 KLF3 KLF5 KLF6 MAZ OSR2 PATZ1 PLAG1 PRDM9 PURA SP1 SP2 SP3 SP4 SP5 SPIC TBX1 TBX15 VEZF1 WT1 ZFX ZNF132 ZNF148 ZNF180 ZNF267 ZNF28 ZNF281 ZNF282 ZNF320 ZNF341 ZNF37A ZNF398 ZNF440 ZNF444 ZNF460 ZNF467 ZNF468 ZNF496 ZNF534 ZNF571 ZNF580 ZNF610 ZNF707 ZNF774 ZNF780A ZNF823 ZNF875

Column: 41467_2025_61337_MOESM7_ESM.xlsx-Fig4b-gene
Genes (14): ASIC1 BNIP3L CYB561 ELAC2 EPHX2 KIF21B MFAP4 MRPS23 PAK6 PSD2 RAB32 SDCCAG8 SLC12A6 TMPRSS5

Column: 41467_2025_61337_MOESM7_ESM.xlsx-Figure4d-disease_gene
Genes (19): B9D1 C12orf43 DLX1 DLX2 EHBP1L1 EMX1 EPHX2 KLF10 LPCAT4 MAP3K11 MFAP4 NAB2 NOP10 NXPH4 P2RX7 SFXN2 SLC12A6 STAT6 WBP1L

Column: 41467_2025_61337_MOESM7_ESM.xlsx-FigS7b-gene
Genes (41): CTCFL E2F1 KLF1 KLF12 KLF15 KLF16 KLF3 KLF5 KLF6 MAZ OSR2 PATZ1 PLAG1 PRDM9 PURA SP1 SP2 SP3 SP4 SP5 TBX15 VEZF1 WT1 ZFX ZNF148 ZNF180 ZNF267 ZNF281 ZNF341 ZNF37A ZNF444 ZNF460 ZNF467 ZNF468 ZNF496 ZNF571 ZNF580 ZNF610 ZNF780A ZNF823 ZNF875

Column: 41467_2025_61337_MOESM7_ESM.xlsx-FigS7c-gene
Genes (35): EGR1 EGR2 KLF1 KLF15 KLF16 KLF3 KLF6 MAZ PATZ1 PRDM9 PURA SP1 SP2 SP3 SP4 SPIC TBX1 TBX15 VEZF1 WT1 ZNF132 ZNF148 ZNF180 ZNF28 ZNF281 ZNF282 ZNF320 ZNF398 ZNF440 ZNF460 ZNF534 ZNF707 ZNF774 ZNF823 ZNF875
